Gene lists read by software from the paper's tables and supplementary files (Rummagene). Names were converted to human gene symbols, whatever the organism studied; row order is not kept.

Genes (269): ABAT, ABCC1, ABCC2, ABCG2, ACACA, ACHE, ACP3, ADCY2, ADH1B, ADH1C, ADIPOQ, ADRA1A, ADRA1B, ADRA1D, ADRA2A, ADRA2B, ADRA2C, ADRB1, ADRB2, AHR, AHSA1, AKR1B10, AKR1C1, AKR1C3, AKT1, ALOX5, APOB, APP, AR, ATP5F1B, BACE1, BAD, BAX, BBC3, BCL2, BCL2L1, BIRC5, C5AR1, CA2, CAMKK2, CASP3, CASP7, CASP8, CASP9, CAT, CAV1, CCL2, CCNA2, CCNB1, CCND1, CD14, CD40LG, CDK2, CDK4, CDKN1A, CES1, CHEK1, CHEK2, CHRM1, CHRM2, CHRM3, CHRM4, CHRM5, CHRNA2, CHRNA7, CHUK, CLDN4, COL1A1, COL3A1, CRP, CTRB1, CTSD, CXCL10, CXCL11, CXCL2, CXCL8, CYP19A1, CYP1A1, CYP1A2, CYP1B1, CYP3A4, DCAF5, DGAT2, DIO1, DPEP1, DPP4, DRD1, DUOX2, E2F1, E2F2, EGF, EGFR, EIF6, ELK1, ERBB2, ERBB3, ESR1, ESR2, F10, F2, F3, F7, FASN, FN1, FOS, FOSL2, GABRA1, GABRA2, GABRA3, GABRA5, GJA1, GOT1, GRIA2, GSK3B, GSR, GSTM1, GSTM2, GSTP1, HAS2, HERC5, HIF1A, HK2, HMGCR, HSD3B1, HSD3B2, HSF1, HSP90AA1, HSPA5, HSPB1, HTR2A, HTR3A, ICAM1, IFNB1, IFNG, IGF2, IGFBP3, IKBKB, IL10, IL1A, IL1B, IL2, IL4, IL6, INSR, IRF1, IRF3, JUN, KCNH2, KCNMA1, KDR, LBP, LDLR, LTA4H, LYZ, MAOA, MAOB, MAP2, MAPK1, MAPK10, MAPK14, MAPK3, MAPK8, MCL1, MDM2, MET, MGAM, MMP1, MMP2, MMP3, MMP9, MOB1B, MPO, MT-ND6, MTOR, MTTP, MYC, NCF1, NCOA1, NCOA2, NFE2L2, NFKBIA, NKX3-1, NOS2, NOS3, NPEPPS, NQO1, NR1I2, NR1I3, NR3C1, NR3C2, NUF2, ODC1, OLR1, OPRD1, OPRM1, PCNA, PCOLCE, PDE3A, PGR, PIK3CG, PIM1, PKIA, PLA2G4A, PLAT, PLAU, PLB1, PON1, POR, PPARA, PPARD, PPARG, PPP3CA, PRKACA, PRKCA, PRKCB, PRKCD, PRSS1, PSMD3, PTEN, PTGER3, PTGES, PTGS1, PTGS2, PTPN1, PYGM, RAF1, RASA1, RASSF1, RB1, RELA, RUNX1T1, RUNX2, RXRA, RXRB, SCN5A, SELE, SERPINE1, SIRT1, SLC2A4, SLC6A2, SLC6A3, SLC6A4, SLPI, SOAT1, SOAT2, SOD1, SPP1, SREBF1, STAT1, STAT3, SULT1E1, TEP1, TGFB1, THBD, TLR4, TNF, TNKS, TOP1, TOP2A, TP53, TRPV1, TRPV4, TXNRD1, TYR, UGT1A1, VCAM1, VEGFA, XDH, XIAP
Column: mmc1.docx-1-Gene_Name

Paper: PMC10156651
